Paper: PMC3605761
Gene lists read by software from the paper's tables and supplementary files (Rummagene). Names were converted to human gene symbols, whatever the organism studied; row order is not kept.

Column: NIHMS50373-supplement-2.xls-suppl_tab_xx2_work_v2__no_dup_p-RA_GENE
Genes (16): PTPRC, IKZF3, CD40, RASGRP1, TNIP1, PTPN22, BLK, GIN1, FCGR2A, IL6R, IRF5, MMEL1, ANKRD55, DDX6, AFF3, TRAF1

Column: NIHMS50373-supplement-2.xls-suppl_tab_xx2_work_v2__no_dup_p-Probe_HUGO
Genes (35): IRF5, HSPA1B, PLCH2, NEIL2, AFF3, CD40, HLA-DOA, HLA-DRB1, TRAF1, HLA-DPB1, HSPA6, FCGR2A, MEGF9, TAP2, FDFT1, TNFRSF14, ANXA6, C5, HLA-DOB, CDK5RAP2, TNPO3, PRXL2B, FCGR2B, GSN, BLK, ORMDL3, IKZF3, PAM, PHF19, IL6R, HLA-DRB5, PTPRC, MMEL1, CDK12, GSDMB

Column: emss-50373.nxml--Gene
Caption: Our analysis also identified 7 non-synonymous SNPs within exonic regions (**Table 3**)  Potential causal exonic SNPs located by Immunochip dense genotyping. Conservation is by phastCons17way, study 99th percentile = 0.998; 95th percentile = 0.367. An essential splice site is a splice donor variant within the 2 base pair region at the 5′ end of an intron. A splice site is a sequence variant within 1-3 base pairs of the exon or 3-8 base pairs of the intronMMEL1PTPN22IL6RDNASEIL3CD5ICAM3TYK2
Genes (6): CD5, MMEL1, TYK2, ICAM3, IL6R, PTPN22
